Paper: PMC4309912
Source: Rummagene, which extracts columns of genes from supplementary tables. Genes are given as human symbols even where the study used another organism, and not in the table's order.

Column: 10803_2014_2192_MOESM1_ESM.doc-0-Factor; 10803_2014_2192_MOESM1_ESM.doc-1-
Caption: Supplementary material 1 (DOC 125 kb)
Genes (5): C5 C2 C3 C4A C6
